Paper: PMC11541005
Source: Rummagene, which extracts columns of genes from supplementary tables. Genes are given as human symbols even where the study used another organism, and not in the table's order.

Column: 41380_2024_Article_2604.nxml-Table_1-Unnamed_4
Genes (13): TPST2, SLC22A15, XRCC1, SLC35F3, VCAN, PROSER3, SDR42E1, STAT3, PSMD9, ARHGAP24, FAT4, BCAS3, CAMTA1

Column: 41380_2024_Article_2604.nxml-Table_2-Unnamed_3
Genes (6): SALL1, COL4A2, NMT1, SH3PXD2A, VCAN, HAAO

Column: 41380_2024_2604_MOESM1_ESM.pdf-1-Unnamed_2
Genes (9): PSMD9, XRCC1, VCAN, SLC22A15, BCAS3, FAT4, PROSER3, STAT3, TPST2

Column: 41380_2024_2604_MOESM1_ESM.pdf-2-Gene
Genes (5): STAT3, FAT4, VCAN, PROSER3, XRCC1

Column: 41380_2024_2604_MOESM1_ESM.pdf-3-Gene
Genes (12): CAMSAP2, HSD17B7, RNF40, AGTPBP1, PLCL2, ARCN1, TMCO1, PICALM, SETD1A, IFT46, PHKG2, STAT3

Column: 41380_2024_2604_MOESM1_ESM.pdf-4-Gene
Genes (15): PSAP, COX6B1, CHMP4A, AIDA, EPRS1, PADI2, CCDC127, STAT3, TMCO1, KCNH4, IL32, AGTPBP1, APBB1IP, UPK1A, BROX

Column: 41380_2024_2604_MOESM1_ESM.pdf-5-Gene
Genes (5): PPP1R14A, ZBTB32, KMT2B, UPK1A, PROSER3

Column: 41380_2024_2604_MOESM1_ESM.pdf-6-Unnamed_3
Genes (20): PRAG1, KLHL24, SALL1, CALCRL, RASL12, SH3PXD2A, MN1, PKN2, C16orf95, TNKS, PLEKHG1, CCDC88C, TRIM65, XKR6, HAAO, DEGS2, EFEMP1, COL4A2, VCAN, NMT1
